Paper: PMC8657154
Source: Rummagene, which extracts columns of genes from supplementary tables. Genes are given as human symbols even where the study used another organism, and not in the table's order.

Column: fcell-09-789587.nxml--Cluster_0
Caption: identified and the top 10 cluster the colon cancer cells very well (Figure 1D; **Table 1**)  The top 10 differentially expressed genes in each subtypeTUBA1BCDC20IGF2WIF1EBPARL6IP1RPL6SLC39A4WFDC2DOLPP1
Genes (9): CCND2, H4C3, HMGB1, HMGN2, PAIP2, PPIA, PSMA2, RPL34, SPINK1

Column: fcell-09-789587.nxml--Cluster_1
Genes (10): NACA, RACK1, RPL12, RPL13A, RPL26, RPL5, RPLP2, RPS3A, RPS6, RPSA

Column: fcell-09-789587.nxml--Cluster_2
Genes (9): B2M, CEACAM5, DEFA6, FABP1, FOXK1, IFITM1, PHLDA2, RNF149, TMSB4X

Column: fcell-09-789587.nxml--Cluster_3
Genes (10): CSTB, IGFBP4, KRT20, KRT23, LCN2, MIEN1, POMP, S100A10, SMARCE1, TXN

Column: fcell-09-789587.nxml--Cluster_4
Genes (10): AQP8, CHMP2A, CST1, KLK6, KRT19, LGALS3, LYPD8, MUC1, P4HB, ST3GAL4

Column: fcell-09-789587.nxml--Cluster_5
Genes (10): BTG2, CD24, CLDN4, DEPP1, DPEP1, FOS, HSPA6, TRIB1, TUBA1A, ZFP36

Column: fcell-09-789587.nxml--Cluster_6
Genes (10): ARL6IP1, CDC20, DOLPP1, EBP, IGF2, RPL6, SLC39A4, TUBA1B, WFDC2, WIF1
